Paper: PMC8409306
Source: Rummagene, which extracts columns of genes from supplementary tables. Genes are given as human symbols even where the study used another organism, and not in the table's order.

Column: FEB4-11-2490-s004.docx-0-Gene
Caption: conducted. Based on the screening criteria, a total of 299 MDGs were identified (Table **S2**)  Table S2. Methylation‐driven genes identified in colon cancer patients  Click here for additional data file
Genes (238): ZNF85 SUSD5 ADAMTS5 SLC43A3 AVPR1A HSPA1A ZNF471 AQP1 PPP1R16B ZNF879 ZNF569 PCDH10 ZNF793 NEFH SHC3 SEPHS2 LY6G6D ZNF492 ZNF454 TM6SF1 LAYN USP54 FAS HOXB2 GOLGA8A ARK2C GSTM1 PABPC5 ARSJ LYZ GDF6 FBXO17 SMOC1 CLEC14A SPDYC STK33 SERP2 PCDH8 ZNF354C PRMT6 DAPP1 C17orf107 MAFB LDOC1 ZNF331 ST8SIA4 CCNA1 AOX1 ZNF347 KLF2 RHOBTB3 BNIP3 ZSCAN18 SOX1 TOGARAM1 NFE2L3 PSMA8 EFS SLFN12 CFAP91 ZNF334 SMO ANKRD18B NT5DC4 GPX7 BEX4 CERS4 THBD PHLDA3 ZNF135 DOK5 FGF10 ZNF300 DPY19L2 PTGFR NME5 FBLIM1 NECTIN1 LRRC34 ARMCX1 FOXD2 CLIC6 RARRES2 FGD1 VSIG2 ZNF549 CHL1 ST6GALNAC5 TMEM35A SOX17 ZNF718 ZBED8L TDRP AQP5 ZNF529 KLHL34 GNG4 ZNF614 KCNA3 ITPRIPL1 SLC14A1 ZNF329 ZNF134 ZNF530 AHR ZSCAN12 VWDE B3GNT7 AZGP1 PKIA MAGEH1 ANO5 ZNF257 CIDEB DTX3 ALKAL1 KRT20 NINL SULT4A1 ZNF256 SLIT2 TRIM29 HLX PROM2 CMTM3 ZNF528 CIART ZNF418 PON3 TMEM88 CD40 B3GALNT1 ZSCAN23 ELAVL2 GALNT13 CTSK TRPV2 LPL IL2RG HSD17B14 ZNF790 EVC MPC2 PIGR SLFN11 SP5 RERG SLFN13 CNNM1 PHOX2B TBX18 ZNF518B TWIST1 TIGD7 TMEM106A NXPE4 ZNF844 AK4 ZNF43 ZNF726 MSC DYNLT5 ZNF682 AMT ZNF254 ZNF550 CHST2 RPL39L KDR ZNF568 WDR17 CCDC8 TMEM220 ZNF287 ZNF461 DMRT2 ZNF583 ZFP82 FUZ RGN SPART SOX14 RTL8C GREB1L FZD10 FAM43B TGFBI TBX20 ZHX1-C8orf76 TUSC1 CD34 LRFN5 QPCT GBGT1 FOXG1 ADCYAP1 CDO1 HYDIN TLL1 REP15 HAND2 SNCA CLIP4 GPRASP3 TFAP2C FADS1 ZNF350 DMRTA1 ZNF730 ZNF813 EPHX3 RAB32 AKR1B1 ARHGDIB ZNF345 ZNF264 BST2 RUMY2 CYP2B6 C8orf48 SLC2A10 PTF1A LTB ZNF677 CCDC169 ZNF625 CLDN10 ZNF543 ZNF582 CNRIP1 ADHFE1 NRSN2 AREG MAP10 ZNF880 SATB2 ZNF83 CROT

Column: FEB4-11-2490-s003.docx-0-Gene
Caption: regression analysis on the training set, and 12 prognosis‐related MDGs (P < 0.05; Table **S4**)  Table S4. 12 methylation‐driven genes significantly associated with overall survival of colon cancer patients screened by univariate Cox regression analysis in the training set (n = 141)  Click here for additional data file
Genes (11): FGD1 TMEM88 PRMT6 ZNF345 CD40 AMT TMEM35A TOGARAM1 ARHGDIB SERP2 HOXB2
